Paper: PMC12644209
Source: Rummagene, which extracts columns of genes from supplementary tables. Genes are given as human symbols even where the study used another organism, and not in the table's order.

Column: 10238_2025_1932_MOESM2_ESM.xlsx-Sheet1-Unnamed_1; 10238_2025_1932_MOESM2_ESM.xlsx-Sheet2-Gene_Symbol_and_Name
Genes (439): ACSL1 ACTN1 ADAM8 ADAP2 ADAR ADGRE2 ADGRE5 AHR AIF1 AIM2 AKT3 ALOX5 ALOX5AP AMPD3 ANKRD22 ANXA1 AOAH APOBEC3F APOBEC3G APOL1 APOL3 APOL4 APOL6 AQP9 ARHGAP25 ARHGDIB ARHGEF6 ARL10 ARL14 ARL6IP5 ATP6V0C B2M BCL2A1 BCL2L13 BCL2L14 BCL6 BIRC3 BLZF1 BRIP1 BST2 BTN3A1 BTN3A2 BTN3A3 C1QA C1QB C1QC C1S C2 C21orf91 C3AR1 CACNA1A CALHM6 CAP1 CARD16 CASP1 CASP4 CCL2 CCL3 CCL4 CCL5 CCND2 CCR1 CCR5 CCRL2 CD14 CD163 CD2 CD247 CD274 CD300A CD38 CD3D CD3E CD44 CD52 CD53 CD58 CD63 CD74 CD8A CD99L2 CEACAM1 CERK CFB CFLAR CHI3L1 CHI3L2 CHMP5 CHST15 CHSY1 CIITA CIMAP1B CLEC2B CLEC7A CLGN COL1A1 COL1A2 COL3A1 COL6A2 CPPED1 CRTAM CST7 CTSB CTSC CTSH CTSS CXCL10 CXCL11 CXCL9 CXCR6 CYP1B1 CYTIP DAPP1 DDX60 DENND2D DHX58 DNAJC6 DNM3 DOCK2 DPP4 DRAM1 DSE DUSP3 EFEMP2 EIF2AK2 EIF3L EIF4E3 EPB41L3 EPS8 EPSTI1 ERAP1 EVI2A EVI2B FAS FASLG FCER1G FGD2 FGL2 FLVCR2 FYB1 FYN GAA GBP1 GBP3 GBP4 GBP5 GCH1 GIMAP2 GIMAP4 GIMAP5 GIMAP6 GIMAP7 GIMAP8 GLA GLIPR2 GLUL GMFG GNB2 GNLY GNS GPBP1 GPR171 GPR65 GRN GSAP GSTA4 GUCY1B1 GZMA GZMB GZMH GZMK H2BC5 H3C6 HAVCR2 HBB HCLS1 HEXB HLA-A HLA-B HLA-C HLA-DMA HLA-DMB HLA-DPA1 HLA-DPB1 HLA-DQB1 HLA-DRA HLA-E HLA-F HLA-G HNMT HNRNPLL HSPB1 IDO1 IFI16 IFI27 IFI30 IFI35 IFI44 IFI44L IFI6 IFIH1 IFIT1 IFIT2 IFIT3 IFIT5 IFITM1 IFITM2 IFITM3 IFNA1 IFNG IFNL1 IL10RA IL15 IL1R1 IL1RN IL2RA IL2RB IL6 IQGAP2 IRF1 IRF2 IRF8 ISG15 ISG20 ITGA4 ITGB2 ITK ITPKB ITPRID2 JAK2 KCNJ2 KCNN4 KIAA1217 LACTB LAG3 LAIR1 LAMP3 LAP3 LAPTM5 LCK LCP1 LCP2 LGALS3 LGALS3BP LILRB1 LILRB2 LIPA LIPH LPIN2 LPP LST1 LTA LY86 LY96 LYN LYST LYZ MAF MAFB MAN1A1 MBNL1 MDFIC MNDA MOXD1 MR1 MS4A6A MSN MTHFD2 MUC15 MVP MYO1F MYOF NAV3 NBN NCF2 NCF4 NCKAP1L NEBL NEXN NFE2L3 NFIC NFKBIZ NIBAN1 NKG7 NLRC5 NMI NR4A2 NUB1 NUCB1 OAS1 OAS2 OASL OLFML2A OPTN P2RX4 PARP12 PARP14 PARP9 PATL2 PCGF5 PHF11 PIK3AP1 PIK3CG PLA1A PLAAT4 PLEK PLEKHO1 PLSCR1 PLXNC1 POGLUT1 PPM1K PRF1 PRSS23 PSMB10 PSMB8 PSMB9 PSME1 PSME2 PSTPIP2 PTGER4 PTPRC PYCARD RAB27A RAB31 RAC2 RALGDS RAP2A RARRES2 RASGRP1 RBCK1 RCAN2 REN RFX5 RGL1 RHOH RICTOR RIGI RIPK1 RNASE2 RNASE6 RND3 RNF213 RSAD2 RTP4 RUNX1 RUNX3 S100A10 S100A11 S100A6 SAMD9 SAMD9L SAMHD1 SAMSN1 SASH3 SCARB2 SCO2 SECTM1 SERPINA1 SERPINF1 SERPING1 SHC4 SIGLEC1 SIRPA SLA SLAMF1 SLAMF7 SLAMF8 SLC31A2 SLC34A2 SLFN5 SNX9 SOD2 SP100 SP110 SP140 SPATS2L SPPL2A SPTLC3 SQOR SRGN STAT1 STAT2 STAT4 STOM STX11 STX17 TACSTD2 TANC1 TAP1 TAPBP TBL1XR1 TDRD7 TFEB TFEC TGFBR2 TGM2 THEMIS2 TIAM1 TLR2 TLR3 TLR8 TMEM140 TMEM176A TMEM176B TMSB10 TNC TNFRSF1A TNFRSF1B TNFSF10 TNFSF13B TNFSF15 TRAF1 TRIM21 TRIM22 TRIM26 TRIM5 TRIM69 TSPAN4 TYMP TYROBP UBA7 UBD UBE2L6 UBE2Z UNC5C VAMP5 VCAM1 VSIG4 VWA5A WARS1 WAS WIPF1 XAF1 XRN1 ZCWPW2 ZFP36L1 ZNF280A ZNF556 ZNFX1
